Paper: PMC7559394
Gene lists read by software from the paper's tables and supplementary files (Rummagene). Names were converted to human gene symbols, whatever the organism studied; row order is not kept.

Column: 13023_2020_Article_1570.nxml--Gene
Caption: the genetic background of the disease is still unknown (referred to as "HAE-unknown") [8, **1**]  Types of hereditary angioedemaSERPING1F12PLGANGPT1KNG1MYOFnia
Genes (6): ANGPT1, F12, KNG1, MYOF, PLG, SERPING1
